Gene lists read by software from the paper's tables and supplementary files (Rummagene). Names were converted to human gene symbols, whatever the organism studied; row order is not kept.

Genes (7): CD33 GAPDH ICAM1 PECAM1 SOD1 SOD2 SOD3
Column: nutrients-13-01022.nxml--Target
Caption: Color HiGreen qPCR Master Mix (Thermo Fisher Scientific) and miRNA specific primers presented in **Table 1**  Primers used for Real-Time qRT-PCRICAM-1VCAM-1PECAM-1P-selectinep47phoxp67phoxiNOSSOD1SOD2SOD3GAPDH

Paper: PMC8004208
